Gene lists read by software from the paper's tables and supplementary files (Rummagene). Names were converted to human gene symbols, whatever the organism studied; row order is not kept.

Genes (845): GINS2, CRB3, RITA1, KRCC1, CRYGD, C17orf100, NSRP1, CFAP97, DOCK7, GPR161, PEX1, CREB1, SULT1B1, BIN2, EFHD1, MUTYH, PIGP, GMDS, EPOR, GNAZ, ZNF132, TYW1, TNFSF13, LRFN1, SIAH3, AGO3, AFF1, ENHO, GLIPR2, VPS13A, VPS13C, CDAN1, APLF, MASP1, NOS1, NSA2, ZBTB33, CPA5, ASXL1, KIAA2013, C1S, PALMD, TRIM11, GADD45G, LRRC28, PPEF2, PTGER3, RNF185, PEX19, CRTC2, SNRNP48, PTBP1, FKBP9, PLAGL1, APAF1, RNF123, VEZF1, CASP1, WWOX, OLFM4, RPAIN, TNFSF4, SLC6A7, CX3CL1, RARRES1, MYBPH, GPAT2, PIAS1, SDCBP, PTPRA, RUMY2, GZMH, BCL7C, RAB40C, NUDC, SEMA6D, MED16, CABP4, PNPLA1, ATP4A, ITGA5, HCAR3, IER5L, TMC8, TMEM135, HOMER2, TLR10, RAN, WDR13, CCDC43, HMX3, LPCAT3, LARP7, SPSB4, CINP, SLC17A5, NEURL4, SNCB, EIF3K, RPRD2, ABLIM1, CNTN6, SIX4, DNAJC14, TAS2R3, PDPR, RUVBL2, NPIPB7, METTL1, CHST13, ANKS6, MICU2, DRC10, GOLM2, ACTR2, STUB1, SPRED1, DNAJB1, PPM1G, ARL8A, PRR15L, ANGPT4, ZKSCAN2, FGD6, CSF2RB, HSD17B2, SUCLG2, INPP4A, ANKRD36C, OXNAD1, ARID1B, POFUT1, PGGT1B, NUP210L, LAT, CDH3, OGG1, LRRC69, MEGF8, KRT8, UBAP2, WDFY1, USP30, SOX9, ZBTB20, LCMT1, ZNF33B, MAP7D3, SLC35E1, GRM7, FCGR2C, ABCB10, C20orf203, TMEM216, RUNDC3B, VPS37B, NFAM1, RTN2, CHD7, TMEM169, SNX8, LCN12, TRIM13, DDX51, RPL41, RPS24, SIGMAR1, AQP9, ELMO2, FASTKD2, ALDH3B1, CYP2J2, RBMY1B, ZNF442, PCDHA11, LEF1, ARRDC3, LAMTOR5, WHR1, ZNF774, ENDOD1, LIPE, ARHGAP24, MS4A14, ASPHD2, ANTXR1, GGA2, QRSL1, MRPL50, C3orf22, GPRC5B, FDX1, UNC13A, SIPA1L3, CD180, ZC3H7B, CLN5, TRIM5, PTGIS, SKIC8, SART1, DRC12, CDC25B, U2AF1, MGAT5, SMKR1, BTN3A1, RAD54B, ECHDC2, NAV1, ALCAM, NEO1, PABPC1L2B, BRK1, H4C16, ATP6V0B, MKX, EIF3J, WDR46, BMP2K, TMEM8B, MPZL2, DEDD, NRL, VEGFD, MAP2K3, SHISA4, ITIH3, C11orf96, PPM1A, GP1BA, CDC42EP1, TMEM42, IER5, CFI, TUBB4A, IL5RA, PRELID3A, CEPT1, VPS11, PFAS, ATP2B2, IRF7, LIN52, TAF3, MSL1, FAM3C, SHISA6, ACY1, RBL1, MYH9, LRRC37B, PRKAB1, TM9SF3, SPOCD1, MLEC, NEUROD6, GTF2A1, CEND1, AVL9, DHX32, SYDE1, SRRM1, EIF5A, ZNF154, DHRS9, GEMIN6, CYFIP1, ELOVL5, ZNF839, RHCG, ZNF850, FMN1, WDR81, ALKBH2, PPP1CA, PTPRC, PLEKHM3, EYA3, DNASE1L1, SLC25A30, RFT1, INAVA, USP40, DEK, HEPACAM, CASP9, KIF27, LRRIQ3, PI4K2A, DYNC1I2, ATG5, MOB3B, ZBTB42, ZC3H14, NBPF4, FKBP14, PDGFB, MMP14, ZSCAN29, ANTKMT, PLEKHO2, FNIP1, ANKRD34C, MYCT1, FGD4, NIPBL, TRAPPC2, FOXS1, TGM1, KMT2A, WDFY4, XPNPEP1, WDR47, SPATA12, FOS, DNMBP, HIC2, TMEM242, TEDC1, SLPI, HNRNPL, LRBA, TMEM138, MAD1L1, CPE, CMTM2, AIRIM, PCDH12, EFCAB7, RFFL, TREML2, SMTNL1, TSGA10, UGP2, CNOT6L, LINGO1, PDZK1, GRAMD4, PSME4, FGD3, TIMM22, SELL, KRT23, SCG2, SERPINB9, TFF3, SLC26A7, MTMR2, SLC25A24, HAX1, NDUFV1, KCNMB2, FNDC3B, PDZRN3, PLEKHJ1, ALG2, AASDHPPT, CLSPN, TNXB, RBM41, NPIPA7, SLC10A7, CYC1, GOLGA8B, PAX7, KIF3B, NOVA2, MAPK10, ZNF549, MDH2, GRAP, TNNI3K, SCAMP1, ZNF436, ETAA1, TPM3, PTAFR, TRMT5, TEAD3, SLC1A7, IVNS1ABP, MAT1A, EMID1, FGFR4, FOXA1, ZNF98, TMEM220, SLC8B1, NR5A2, SLC9B1, SECISBP2L, SEC14L5, ZNF331, EDN1, ATP6V1B1, CYB5R1, TCEAL3, S1PR2, ZNF844, LRP6, COL10A1, LANCL2, MUSK, CRNKL1, BNC2, PLXNB1, CCNK, GCNT7, CHCHD5, WDR91, PPM1D, HS6ST3, CAMK2N1, LGI1, ECE2, KCNA5, PIANP, PNLDC1, STYK1, TMEM14A, TARBP1, ANO4, SMAD6, PLIN5, YBX1, ARHGAP9, TEX10, CPTP, CATSPERD, DEPDC1B, GGN, TBX2, ZC3H12D, IMPDH2, TJAP1, CCDC190, ZFAND2A, FLRT3, NEK5, C1orf159, TPTE2, CALCR, FRMD6, MICB, CENPW, KLF9, KCTD17, TMEM231, ELFN1, OLAH, ARHGAP35, SH3BP5L, PRSS23, MBOAT2, ARRDC2, CYRIA, MRLN, LILRA3, CACNA1I, ZNF718, FXN, FNDC9, SOAT2, IFNA13, TAF13, NACC2, LRRC32, PCDHGB1, GTF3C5, C1orf52, ZNF841, ITGB6, ZBTB32, ADSS2, KCNH1, SDK2, TRIM6, POMT2, P2RY10, KCNJ11, SPAG8, CHD5, LSM10, C1QTNF12, TMEM201, SYNE3, GPR19, CHIC2, C1orf74, HCAR1, MCCC2, ZNF487, VAV2, ZDHHC6, RBBP4, ZNF462, PIP5K1C, POC5, MRPS10, DVL1, OPHN1, HGF, CEP112, SACK1A, DUT, CSF3R, GPR68, SPTBN1, IL15RA, BBOX1, PTPN12, PDRG1, SIGLEC7, NPPA, ANGEL1, ODC1, CNP, IL1R2, GCNT4, SAE1, UFM1, NAPEPLD, PKD1, RAI1, HHEX, PTRH1, HAUS5, STN1, TMEM178A, RUSC1, NLRP2, AMMECR1L, CLASP1, BCORL1, RBM4, COX15, INVS, SLC41A3, FCGR3B, ARNT, ASPA, LHFPL4, HNRNPF, PLCD3, ID1, RECQL5, HLA-DOB, ZNF432, FOXC1, PLXNA4, GART, NKX6-2, NR2F2, FIGNL1, GTF2H4, PIAS4, BAG5, SH3BP2, GCNT3, PSMG4, ALPK3, RPL8, ZNF514, CBX5, C11orf42, MSX1, KLHDC4, FAM114A1, SDHAF4, MAD2L1BP, PALM, CRIM1, SLC2A10, MAP4, TIMP4, SLC39A7, ARR3, ENO2, PURA, ASCL2, DKK3, RPS27, UGT3A2, RIC1, GABBR1, ZNF155, NBPF20, C3orf18, DNAJC7, SLC23A1, TIMM10B, TMEM171, ADRM1, LRRFIP2, EPHA4, RPS4X, EN1, BCL2L11, STIM2, LMNTD2, KANSL2, STYX, SRRT, PCGF2, ABCD2, PRCC, KCNH2, ZFP2, SMARCAL1, CREBRF, PPWD1, ZNF630, CXCR2, ERCC6L, CCDC71L, RDH12, RPL30, AHSG, CHRAC1, RAB7A, SCAMP3, COG4, WIPF2, METTL8, MRPL47, GRIA3, LRRN4CL, PRDM2, LANCL3, MINDY4, GPC4, FAM53C, EIF4G3, LRP2, DEUP1, LRRC26, FBXW5, TRNT1, ESYT1, FAM13B, MRPS23, DNAJC8, HYKK, TCEANC2, LPAR2, ZNF12, ARMCX2, FRMD1, MCL1, IGFBP7, DCP2, BANP, ODAPH, JKAMP, UBA52, TMED8, SLFN12, TPH1, TLNRD1, FREM1, PPP2R2D, EMILIN2, MORF4L1, UBE2D4, SLAIN2, SYNJ2, KDM5A, ZNF222, MYL7, NHP2, LRRC40, ATP13A5, ZNF211, COX4I2, SLC43A1, TYRP1, ALDH18A1, TIA1, CITED4, UPF3A, SCARF1, BMP3, DHCR7, STK38L, SSX2IP, SLC38A5, ADAM23, PDGFA, RBM48, FCN1, TMEM115, FBXO25, PCDH9, PPM1B, MYO1F, SMIM20, IL6, NDUFC1, VPS54, PROK2, AACS, GAS2L3, MEPCE, C19orf84, FNBP1L, ATXN10, OGN, LY6D, LOXL1, TCN2, CARD8, DEPTOR, FIBP, GLIPR1L1, FUNDC2, COL2A1, SHKBP1, SCAF4, RDH14, ZNF766, INSYN2B, NDE1, HSPA5, TTC21A, MACC1, PRPF6, SDK1, FSCN1, CPLX3, APC, NKIRAS2, ASPDH, SUSD5, ENO4, RILPL1, POMGNT1, FUOM, KRTAP2-1, SLC27A5, BLVRA, RPL22, PAICS, KIF24, TMA7, TENT5B, SPEN, FAM184A, PCID2, MAP4K5, ANGPTL6, ZNF605, SCRIB, TPRKB, FYB2, BCAP29, OGDHL, TMEM165, SSB, NOC2L, CKAP5, TRIM26, NRBP2, PRPF38A, AEBP2, GABRB3, GABPA, OAT, KCNA3, PCNA, ZBTB40, RAB28, VNN2, SMPX, SMAD7, NMUR2, TRPM6, PIMREG, EYS, PRPF38B, ARHGAP1, ITGAL, PEBP1, SLC23A2, TERF2, IGLL1, PRPS1, LINS1, COL13A1, PKIB, CYP7A1, RNASEH1, AKAP7, SNX33, NLRC5, ZW10, CEP44, RRAD, SCAMP4, MORN4, TBC1D3F, ECM2, CACNB1, ARHGAP20, CHAF1A, TIGD1, SUPT7L, CYP2A7, STX8, ISLR2, IGSF3, PENK, PRMT6, TRAIP, ELAVL3, NDUFAF2, ZNF286A, ADGRG3, NFATC1, TXNDC15, RARB, KLK10, MYNN, PP2D1, SPIDR, WAS, ZNF783, MAP3K11, GRIK5, GPS1, ZNF638, HHIPL2, NAGK, PIP4P2, SLITRK1, ARL2, HOOK1, S1PR3, TIGD6, MTCL2, HNRNPUL2, TBC1D19, NEXN, ZNF544, ZNF618
Column: 42003_2020_1210_MOESM3_ESM.xlsx-SD5-Unnamed_1
Caption: the aortic valve was estimated in the UK Biobank and QUEBEC-CAVS. The model included **1**  Supplementary Data

Paper: PMC7455695
